Paper: PMC12063708 (part 2 of 2)
Gene lists read by software from the paper's tables and supplementary files (Rummagene). Names were converted to human gene symbols, whatever the organism studied; row order is not kept.

Column: tvst-14-5-8_s003.xlsx-Supplementary_table_3-Supplementary_table_3_Summary-data-based_mendelian_randomization_SMR_analysis_results_for_circulating_proteins_deCODE_-earlyAMD
Genes (1775): A1BG, A4GALT, A4GNT, AASDHPPT, ABHD10, ABLIM3, ACAA1, ACADM, ACADSB, ACADVL, ACAN, ACAP2, ACAT1, ACAT2, ACBD6, ACBD7, ACE, ACOT13, ACP1, ACP5, ACP6, ACSF2, ACVRL1, ACY1, ACYP2, ADA2, ADAM22, ADAM23, ADAM9, ADAMTS13, ADAMTS5, ADAMTSL1, ADAMTSL2, ADGRE2, ADGRE5, ADGRF5, ADGRG1, ADH1A, ADH1B, ADH1C, ADH4, ADH5, ADH6, ADH7, ADI1, ADIPOQ, ADK, ADM2, ADPRS, ADSS1, AFM, AGER, AGFG1, AGRN, AGRP, AGT, AHSG, AIF1, AIF1L, AK1, AKR1A1, AKR1B1, AKR1C3, AKR1C4, AKR1D1, AKR7A2, AKR7A3, ALAD, ALB, ALCAM, ALDH1A1, ALDH2, ALDH3A1, ALDH3B1, ALDH6A1, ALDOB, ALDOC, ALKBH3, ALOX15B, ALPG, AMBP, AMIGO2, AMY1A, AMY2A, AMY2B, ANG, ANGPT1, ANGPT2, ANGPTL1, ANGPTL3, ANGPTL4, ANKRD27, ANTXR1, ANTXR2, ANXA1, ANXA11, ANXA2, ANXA4, ANXA5, ANXA7, AOC1, AOC2, AP1G2, AP2A2, AP4M1, APCS, APLP2, APMAP, APOA1, APOA4, APOA5, APOB, APOBEC3G, APOC1, APOC2, APOC3, APOE, APOF, APOH, APOL1, APOL3, APOM, APP, APRT, ARB2A, ARF4, ARFIP1, ARG1, ARHGAP25, ARHGAP45, ARHGEF25, ARL3, ARL4D, ARPC1B, ARRB1, ARSA, ARSB, ARSK, ART3, ART4, AS3MT, ASAH2, ASF1A, ASGR1, ASIP, ASL, ASPH, ASPN, ASRGL1, ATF6, ATF6B, ATOX1, ATP1B2, ATRN, ATXN3, AZGP1, B3GALT6, B3GAT3, B3GLCT, B3GNT2, B3GNT8, B4GALT1, B4GALT2, B4GALT6, B4GALT7, BCAM, BCAN, BCAT2, BCHE, BCL10, BDH2, BDNF, BET1L, BID, BIN1, BLVRB, BMP1, BMP7, BMPER, BOC, BOLA1, BOLA3, BPGM, BPHL, BPI, BPIFA2, BPIFB1, BPNT1, BPNT2, BRD2, BRSK2, BST1, BTC, BTD, BTN3A1, BTN3A3, BTNL8, BTNL9, C1QC, C1QL1, C1QTNF3, C1QTNF5, C1QTNF9, C1R, C1RL, C1S, C1orf198, C1orf56, C2, C3, C4BPA, C5, C6, C7, C8G, C9, CA1, CA10, CA11, CA12, CA13, CA3, CA6, CA8, CACNA2D3, CACYBP, CADM1, CALB2, CALCB, CALCOCO2, CAMK2D, CAMP, CAPG, CAPN2, CASP3, CASS4, CAT, CBL, CBLIF, CBLN1, CBLN4, CBR1, CBR3, CCDC126, CCDC134, CCDC50, CCDC80, CCL11, CCL14, CCL15, CCL16, CCL17, CCL18, CCL19, CCL21, CCL22, CCL23, CCL25, CCL27, CCL28, CCL3, CCL3L1, CCL5, CCL7, CCL8, CCM2, CCN3, CCN4, CCN5, CCNH, CCS, CCT5, CD109, CD14, CD160, CD177, CD200, CD200R1, CD209, CD244, CD248, CD274, CD300A, CD300C, CD33, CD36, CD4, CD46, CD48, CD55, CD58, CD59, CD5L, CD68, CD7, CD72, CD86, CD8A, CDCP1, CDH17, CDH5, CDHR5, CDKN1B, CDKN2D, CDNF, CDON, CDSN, CEACAM8, CEL, CELA2A, CEMIP2, CES1, CETN3, CFB, CFD, CFH, CFHR1, CFHR2, CFHR3, CFHR4, CFHR5, CFI, CFL2, CHAD, CHGA, CHGB, CHI3L1, CHI3L2, CHIT1, CHKB, CHL1, CHMP2B, CHMP3, CHRD, CHRDL2, CHST11, CHST12, CHST15, CHST4, CHST9, CILP2, CINP, CKMT1A, CKMT2, CLEC11A, CLEC12A, CLEC1B, CLEC3B, CLEC4C, CLEC4G, CLIC5, CLINT1, CLMP, CLN5, CLPS, CLSTN1, CLSTN2, CMBL, CMPK1, CNDP1, CNN1, CNP, CNPY3, CNRIP1, CNTFR, CNTN1, CNTN2, CNTN4, CNTN5, CNTNAP2, COCH, COL10A1, COL11A2, COL15A1, COL18A1, COL1A1, COL28A1, COL2A1, COL3A1, COL6A1, COL6A2, COL6A3, COL9A1, COLEC10, COLEC11, COLEC12, COLGALT1, COMP, COMT, COPS7B, CP, CPA4, CPB1, CPB2, CPLX1, CPLX2, CPM, CPN2, CPNE1, CPOX, CPQ, CPXM1, CPZ, CR1, CR2, CRABP2, CRADD, CRAT, CREB3L4, CREG1, CRELD1, CRH, CRHBP, CRIPTO, CRISP2, CRISPLD2, CRLF1, CRNN, CROT, CRP, CRTAC1, CRTAM, CRYBB1, CRYGD, CRYZ, CSF1R, CSF2RB, CSGALNACT2, CSK, CSNK2B, CSRP1, CST1, CST2, CST3, CST4, CST5, CST6, CST7, CTRB1, CTRB2, CTSB, CTSD, CTSE, CTSF, CTSH, CTSO, CTSS, CTSV, CTSZ, CX3CL1, CXCL1, CXCL10, CXCL11, CXCL12, CXCL16, CXCL5, CXCL6, CXCL8, CXCL9, CYB5A, CYB5D2, CYB5R2, CYRIB, CYTL1, DAPK2, DAPP1, DARS1, DARS2, DBI, DBNL, DCLK1, DCTD, DCTPP1, DCXR, DDOST, DDT, DDX19A, DDX19B, DECR1, DECR2, DEF6, DEFA5, DEFB1, DEFB104A, DEFB4A, DHX58, DKK1, DKK3, DKKL1, DLK1, DLK2, DLL1, DLL4, DMKN, DNAJA4, DNAJB1, DNAJB11, DNAJB12, DNAJB14, DNAJB4, DNAJB6, DNAJB9, DNAJC10, DNAJC17, DNAJC27, DNAJC30, DNER, DNPH1, DOC2B, DOK2, DPEP1, DPEP2, DPP7, DPT, DPY30, DSC2, DSCAM, DSG2, DTD1, DTD2, DTX3L, DTYMK, DUSP28, DUT, DYNLL2, EBI3, ECH1, ECHS1, ECI1, ECI2, ECM1, EDAR, EDIL3, EFEMP1, EFNA3, EFNA5, EFNB2, EGF, EGFLAM, EGFR, EGLN1, EHBP1, EIF1AD, EIF2B1, EIF4B, ELANE, ELMO1, EMILIN3, ENDOU, ENG, ENGASE, ENO2, ENO3, ENPEP, ENPP2, ENPP5, ENPP6, ENPP7, ENTPD1, ENTPD5, ENTPD6, EPB41, EPHA1, EPHA10, EPHA2, EPHA4, EPHA5, EPHB1, EPHB2, EPHB4, EPHB6, EPO, ERAP1, ERAP2, ERBB3, ERLEC1, ERO1B, ESAM, ESD, ESM1, ESS2, ETFA, EVA1C, EVL, F10, F11, F13B, F2, F5, F7, FABP1, FABP2, FABP4, FAH, FAHD1, FAIM, FAM151A, FAM171A1, FAM171B, FAM177A1, FAM20A, FAM20B, FAM234B, FAM3B, FAM3D, FAP, FAS, FASN, FBLN1, FBLN5, FBP1, FBP2, FCER2, FCGR2A, FCGR2B, FCGR3A, FCGR3B, FCMR, FCN1, FCN2, FCN3, FCRL1, FCRL3, FCRL4, FCRL6, FCRLB, FER, FETUB, FGF2, FGF23, FGFBP1, FGFBP3, FGFR1, FGFR3, FGG, FGL1, FGL2, FGR, FH, FHIT, FIS1, FJX1, FKBP1B, FKBP2, FKBP4, FKBP7, FLII, FLRT2, FLRT3, FLT1, FLT4, FMOD, FN1, FOLH1, FOLR2, FOLR3, FOXO3, FRZB, FSTL1, FSTL3, FSTL4, FSTL5, FTCD, FTL, FUT3, FUT5, FUT8, G3BP1, GAA, GABARAPL2, GALNT13, GALNT16, GALP, GAPDH, GAS1, GAS6, GATM, GBP1, GBP2, GC, GCA, GCKR, GCLM, GDF15, GDI2, GFER, GFRA1, GFRA2, GFRAL, GFUS, GGH, GGPS1, GHR, GIP, GKN2, GLB1, GLCE, GLIPR1, GLIPR2, GLO1, GLRX, GLRX2, GLRX3, GLTPD2, GLUL, GM2A, GMDS, GMPR, GMPR2, GNLY, GNMT, GNPDA1, GNPNAT1, GNPTG, GNRH2, GNS, GOLM1, GOLM2, GP1BA, GP5, GP6, GPC1, GPC5, GPC6, GPCPD1, GPD1, GPN1, GPNMB, GPT, GPX7, GRAMD1C, GRAP, GRAP2, GREM1, GREM2, GRHPR, GRN, GSN, GSR, GSS, GSTA1, GSTM1, GSTM3, GSTM4, GSTO1, GSTP1, GSTT2B, GSTZ1, GUCA2B, GUK1, GUSB, GXYLT1, GZMA, GZMB, GZMK, GZMM, H1-10, H6PD, HABP4, HADH, HAGH, HAPLN1, HAPLN4, HAVCR1, HAVCR2, HBEGF, HBQ1, HBZ, HDGF, HDGFL3, HDHD2, HDHD3, HEBP1, HEXB, HEXIM1, HEXIM2, HGD, HGF, HGFAC, HHIP, HIBCH, HINT1, HK2, HLA-DQA2, HLA-G, HMBS, HMG20B, HMGA1, HMGCS2, HMOX1, HNRNPAB, HOMER2, HP, HPCAL1, HPGDS, HPSE, HRG, HS3ST3B1, HS6ST1, HS6ST3, HSD17B14, HSF1, HSP90B1, HSPA13, HSPA1A, HSPA1B, HSPA1L, HSPB1, HSPG2, HTATIP2, HTN3, HTRA1, HYAL1, IBSP, ICAM1, ICAM4, ICAM5, ICOSLG, IDH1, IDI1, IDI2, IDO1, IDUA, IER3, IFI16, IFIT3, IFNAR1, IFNGR1, IFNL3, IFNLR1, IGDCC4, IGF1R, IGF2R, IGFALS, IGFBP1, IGFBP2, IGFBP3, IGFBP4, IGFBP5, IGFBP6, IGFBP7, IGFLR1, IGLL1, IGLON5, IGSF3, IGSF8, IHH, IL10RB, IL11RA, IL12B, IL12RB1, IL15RA, IL16, IL17B, IL17RA, IL17RD, IL18R1, IL18RAP, IL1R1, IL1R2, IL1RAP, IL1RN, IL20RA, IL22, IL22RA2, IL27RA, IL2RA, IL2RB, IL33R, IL36R, IL5RA, IL6R, IL6ST, IL7R, IL9, INHBA, INHBB, INHBC, INPP5B, INSL5, INSR, IRAG1, IRAK4, IRF2, IRF3, ISG15, ISLR2, ISOC1, ITGA2, ITIH1, ITIH2, ITIH3, ITIH4, ITIH5, ITLN1, ITPA, ITPKA, IVD, JAG1, JUND, KCNAB2, KDR, KIAA1549L, KIR2DL3, KIR2DL4, KIRREL2, KIT, KL, KLB, KLC1, KLK10, KLK11, KLK12, KLK13, KLK14, KLK3, KLK7, KLK8, KLKB1, KLRB1, KNG1, KPNA2, KPNA6, KREMEN1, KRT1, KRT20, KRT5, KYAT3, KYNU, LACRT, LAG3, LAMC2, LANCL1, LAP3, LARGE1, LAYN, LBP, LCN1, LCN2, LCP1, LCT, LDHA, LDHB, LDHC, LDLRAP1, LEAP2, LECT2, LEFTY2, LEPR, LGALS2, LGALS3, LGALS3BP, LGALS4, LGALS9, LGALSL, LGMN, LGR4, LGR5, LHB, LIFR, LILRA2, LILRA4, LILRA5, LILRA6, LILRB1, LILRB2, LILRB3, LILRB5, LIMA1, LINGO1, LIPN, LMAN2, LMAN2L, LOXL3, LPO, LRIG1, LRIG3, LRP10, LRP11, LRP12, LRP4, LRP8, LRPAP1, LRRC15, LRRC32, LRRC4B, LRRC4C, LRRTM2, LRRTM4, LSAMP, LTA, LTBP4, LTF, LUM, LY6G6D, LY75, LY9, LYPD3, LYPLAL1, LYVE1, LYZ, LZIC, MAGI2, MAN1A2, MAN1C1, MAN2B2, MANBA, MANEA, MANF, MANSC1, MANSC4, MAP1LC3A, MAP2K1, MAP2K3, MAP3K3, MAPK12, MAPK13, MAPK3, MAPK8, MAPK9, MAPKAPK2, MAPRE1, MAPRE2, MARK3, MASP1, MATN2, MATN3, MATN4, MAX, MBL2, MCEE, MCEMP1, MCF2L, MCL1, MDGA1, MDGA2, MDH1, MDK, MESD, MET, METAP1, METTL24, MFAP2, MFAP4, MFGE8, MFNG, MGAT1, MGAT2, MGAT4B, MGAT4C, MGP, MIA, MICA, MICB, MIF, MINPP1, MLN, MMAB, MMP1, MMP10, MMP12, MMP13, MMP16, MMP19, MMP2, MMP7, MMP8, MMP9, MPG, MPIG6B, MPO, MPPED2, MPST, MRC1, MRC2, MSMB, MSMP, MSR1, MST1, MTHFD1, MTHFD2, MTHFS, MTHFSD, MTRF1L, MUC16, MUSK, MVD, MX1, MXRA7, MXRA8, MYBPC1, MYOC, MYOM2, MYORG, MYZAP, MZB1, NAAA, NADK, NAGK, NAGLU, NAGPA, NANS, NAP1L4, NAPG, NAXE, NBL1, NCAM1, NCAM2, NCAN, NCF1, NCR1, NCR3, NDE1, NDRG3, NDST1, NECTIN2, NECTIN4, NEGR1, NEK7, NELL1, NEO1, NETO1, NEU1, NFASC, NFKB1, NHEJ1, NID1, NID2, NIT2, NLGN1, NLGN2, NMB, NME2, NME4, NMRAL1, NMRK1, NMT1, NMT2, NNMT, NOG, NOTCH1, NOTCH3, NOTUM, NPDC1, NPL, NPNT, NPPA, NPPB, NPTX1, NPTX2, NPTXR, NPW, NQO1, NQO2, NRBP1, NRCAM, NRP1, NRP2, NRXN3, NSF, NSFL1C, NT5C, NT5C2, NT5C3A, NT5C3B, NT5DC3, NT5E, NT5M, NTF3, NTM, NTN1, NTN4, NTNG1, NTRK2, NTRK3, NUCB1, NUDCD3, NUDT1, NUDT12, NUDT2, NUDT5, NUDT9, OAF, OBP2B, OGN, OLA1, OLFM1, OLFM2, OLFML3, OLR1, OMD, OMG, OPCML, OSMR, OVCA2, OXT, P4HB, PA2G4, PAICS, PAK4, PAM, PARK7, PARP1, PARVA, PATE4, PAWR, PCBD1, PCBD2, PCDH10, PCDH9, PCNP, PCOLCE, PCOLCE2, PCSK1, PCSK2, PCSK7, PCSK9, PCYOX1, PDCD1LG2, PDCD5, PDCD6, PDCD6IP, PDE4A, PDE5A, PDGFA, PDGFD, PDGFRA, PDGFRB, PDGFRL, PDHX, PDIA5, PDK1, PDLIM1, PDLIM4, PDXK, PEAR1, PEBP1, PECR, PELO, PENK, PEX14, PF4, PF4V1, PFKM, PGD, PGLS, PGLYRP1, PGLYRP2, PGLYRP3, PGM1, PGM2, PGP, PHPT1, PI3, PIANP, PIGR, PIK3CG, PILRA, PIP, PIP4K2A, PKDCC, PKLR, PKM, PKP2, PLA2G12B, PLA2G2A, PLA2G7, PLA2R1, PLAAT2, PLAT, PLAU, PLAUR, PLCG1, PLCG2, PLD3, PLEK, PLEKHA1, PLEKHA7, PLG, PLOD2, PLOD3, PLTP, PLXNA1, PLXNA4, PLXNB2, PLXNC1, PLXND1, PMEL, PMM1, PMM2, PMVK, PNKP, PNLIP, PNLIPRP1, PNLIPRP2, PNP, POFUT1, POFUT3, POGLUT1, POGLUT3, POLI, POLM, POMC, POMGNT2, POR, POSTN, PPA1, PPA2, PPCS, PPIC, PPID, PPIE, PPIH, PPIL1, PPP1R14A, PPP1R1A, PPP2R5A, PPT1, PRCP, PRDX1, PRDX6, PREP, PRG3, PRKCA, PRKCB, PRKCSH, PROC, PROK2, PROS1, PRPSAP1, PRPSAP2, PRSS1, PRSS2, PRSS22, PRSS27, PRSS3, PRSS57, PRSS8, PRTN3, PRXL2A, PSAP, PSAPL1, PSAT1, PSG3, PSG4, PSG5, PSG7, PSG9, PSMB1, PSMB4, PSMB9, PSMD9, PSME1, PSME2, PTEN, PTGDS, PTGES2, PTGFRN, PTGR1, PTGR3, PTHLH, PTK7, PTN, PTPN7, PTPN9, PTPRJ, PTPRS, PTPRU, PXDN, PYGL, PYY, PZP, QDPR, QPCT, QPCTL, QSOX2, RAB1A, RAB21, RAB22A, RAB26, RAB31, RAB6B, RAD23B, RAD51D, RALB, RAP1GDS1, RARRES1, RARRES2, RBM17, RBP1, RBP4, RBP5, RBP7, RCAN1, RCN1, RECQL, REG1A, REG1B, REG3A, REG3G, REG4, RELT, REN, RET, RETN, REXO2, RFESD, RFK, RGMA, RGMB, RGS18, RHOC, RIDA, RIGI, RIPK2, RMDN1, RNASE1, RNASE2, RNASE3, RNASE4, RNASE6, RNASET2, RNPEP, ROBO1, ROBO2, ROR1, ROR2, RPE, RPIA, RPN1, RPS10, RPS6KA1, RRM1, RRM2B, RSPO1, RSPO3, RSPO4, RTN4IP1, RTN4R, RTP4, S100A12, S100A14, S100A16, S100A2, S100A4, S100A6, S100A7, S100A9, SAA1, SAA2, SAA4, SAR1A, SARS2, SAT2, SBDS, SCARA5, SCARF1, SCARF2, SCG3, SCGB3A1, SCGN, SCIN, SCO2, SCT, SCUBE1, SCUBE3, SDCBP2, SDF2, SDF2L1, SDSL, SECTM1, SELE, SELENOM, SELENOW, SELL, SELP, SELPLG, SEMA3C, SEMA3E, SEMA3G, SEMA4A, SEMA4C, SEMA4D, SEMA5A, SEMA6A, SEMA6B, SEMA7A, SEPSECS, SEPTIN11, SERPINA1, SERPINA10, SERPINA11, SERPINA12, SERPINA3, SERPINA4, SERPINA5, SERPINA9, SERPINB1, SERPINB13, SERPINB4, SERPINB5, SERPINB8, SERPINC1, SERPIND1, SERPINE1, SERPINE2, SERPINF1, SERPINF2, SERPING1, SERPINH1, SERPINI2, SEZ6L, SF3B4, SFRP1, SFRP4, SFTA2, SFTPB, SFTPD, SGK3, SH3BGRL2, SH3BGRL3, SH3BP2, SH3GLB2, SHANK3, SHBG, SHH, SHMT1, SIAE, SIGLEC1, SIGLEC12, SIGLEC14, SIGLEC5, SIGLEC6, SIGLEC7, SIGLEC9, SIRPA, SIRPB1, SIRPG, SLAMF6, SLAMF7, SLIT2, SLITRK1, SLITRK3, SLITRK5, SLITRK6, SLMAP, SLPI, SMAD1, SMAP1, SMOC1, SMOC2, SMPD1, SMPDL3A, SNAP29, SNCA, SNPH, SNUPN, SNX1, SNX8, SOD3, SORCS1, SORD, SPARC, SPARCL1, SPART, SPATA20, SPDEF, SPHK1, SPHK2, SPINK1, SPINK2, SPINK4, SPINK5, SPINK6, SPINK7, SPINT1, SPINT2, SPINT3, SPOCK2, SPOCK3, SPON1, SPON2, SPP1, SRA1, SRGN, SRI, SRL, SST, ST13, ST3GAL1, ST3GAL6, ST6GALNAC6, ST8SIA6, STAMBP, STAMBPL1, STARD5, STAT3, STAT6, STC1, STIM1, STX7, STX8, SUB1, SULT1A3, SULT2A1, SUMO3, SVEP1, SWAP70, SYK, SYT11, TAC1, TAFA5, TAGLN, TAGLN2, TALDO1, TAPBP, TAPBPL, TAX1BP3, TBCB, TBCE, TCEA2, TCL1A, TCN1, TCN2, TEC, TEK, TEPSIN, TES, TESC, TF, TFF1, TFF2, TFF3, TFPI, TFPI2, TFRC, TG, TGFBI, TGFBR3, TGM2, TGM3, TGM4, THBS1, THBS2, THBS3, THBS4, THG1L, THSD1, THYN1, TIE1, TIGIT, TIMD4, TIMP2, TIMP3, TIMP4, TINAGL1, TIRAP, TLE5, TLL1, TLR1, TLR2, TLR3, TMEFF1, TMEM106A, TMEM106B, TMEM132A, TMEM132B, TMEM132C, TMEM132D, TMEM190, TMEM9, TNC, TNF, TNFAIP3, TNFAIP6, TNFAIP8, TNFRSF11B, TNFRSF17, TNFRSF19, TNFRSF1A, TNFRSF1B, TNFRSF21, TNFSF12, TNFSF13B, TNFSF14, TNFSF15, TNFSF8, TNR, TNXB, TOLLIP, TP53I3, TPI1, TPM4, TPP1, TPSAB1, TPSB2, TPST1, TPST2, TRDMT1, TREM1, TREM2, TREML1, TREML2, TRIL, TRIM3, TRIO, TSG101, TSSC4, TSTD1, TTL, TWSG1, TXNDC12, TXNDC15, TXNDC5, TXNL4B, TYRO3, UAP1, UBASH3B, UBD, UBE2C, UBE2F, UBE2N, UBLCP1, UBXN2B, UCMA, UGDH, UGT1A1, UGT1A6, ULK3, UNC5B, UNC5C, UNC5D, UPP1, UROD, UROS, USP15, USP8, UST, UXS1, VARS1, VASN, VAT1, VAV1, VEGFA, VEGFC, VIM, VIT, VNN2, VOPP1, VPS26A, VSIR, VTA1, VTN, VWA1, VWA2, VWC2, VWF, WARS1, WBP2, WFDC1, WFDC2, WFDC5, WFIKKN1, WFIKKN2, WIF1, WWOX, XCL2, XPNPEP1, XRCC4, XXYLT1, YEATS4, YWHAB, ZFAND1, ZG16B, ZYX

Column: tvst-14-5-8_s003.xlsx-Supplementary_table_4-Supplementary_table_4_Summary-data-based_mendelian_randomization_SMR_analysis_results_for_circulating_proteins_UK_Biobank_-earlyAMD
Genes (2001): A1BG, AAMDC, AARSD1, ABHD14B, ABL1, ABO, ACAA1, ACADM, ACADSB, ACAN, ACE, ACHE, ACOT13, ACOX1, ACP1, ACP5, ACP6, ACRBP, ACRV1, ACTA2, ACVRL1, ACY1, ACY3, ACYP1, ADA, ADA2, ADAM12, ADAM15, ADAM22, ADAM23, ADAM8, ADAM9, ADAMTS1, ADAMTS13, ADAMTS15, ADAMTS16, ADAMTS4, ADAMTS8, ADAMTSL2, ADAMTSL4, ADAMTSL5, ADD1, ADGRB3, ADGRD1, ADGRE1, ADGRE2, ADGRE5, ADGRG1, ADH1B, ADH4, ADIPOQ, ADM, AFAP1, AFM, AFP, AGER, AGR2, AGRN, AGRP, AGT, AGXT, AHCY, AHNAK, AHNAK2, AHSG, AHSP, AIF1, AIF1L, AKAP12, AKR1B1, AKR1C4, AKR7L, AKT3, ALCAM, ALDH1A1, ALDH3A1, ALDH5A1, ALPP, AMBN, AMBP, AMFR, AMIGO1, AMIGO2, AMN, AMOTL2, AMPD3, AMY1A, AMY1B, AMY1C, AMY2A, AMY2B, ANG, ANGPT1, ANGPT2, ANGPTL1, ANGPTL2, ANGPTL3, ANGPTL4, ANGPTL7, ANKMY2, ANKRD54, ANPEP, ANXA10, ANXA11, ANXA2, ANXA3, ANXA4, ANXA5, AOC1, AOC3, AP1G2, AP3B1, APBB1IP, APCS, APEX1, APOA1, APOA2, APOA4, APOBR, APOC1, APOD, APOE, APOF, APOH, APOL1, APOM, APP, APPL2, APRT, ARB2A, AREG, ARFIP1, ARG1, ARG2, ARHGAP25, ARHGAP45, ARHGEF10, ARHGEF5, ARL2BP, ARSA, ARSB, ART3, ART5, ASAH1, ASAH2, ASGR1, ASGR2, ASPN, ASPSCR1, ASRGL1, ATOX1, ATP5IF1, ATP6V1G2, ATRAID, ATRN, ATXN10, ATXN2L, ATXN3, AXIN1, AXL, AZU1, B3GNT7, B4GALT1, B4GAT1, BACC1, BACH1, BAG3, BAIAP2, BAMBI, BANK1, BCAM, BCAN, BCAT1, BCHE, BCL2, BCL2L15, BCR, BDNF, BGLAP, BID, BIN2, BLMH, BLNK, BLVRB, BMP10, BMP6, BMPER, BNIP3L, BOC, BOLA1, BOLA2, BOLA2B, BPIFA2, BPIFB1, BPIFB2, BRSK2, BSG, BST1, BST2, BTC, BTD, BTN1A1, BTN2A1, BTN3A2, C19orf12, C1QA, C1QL2, C1QTNF1, C1QTNF5, C1QTNF6, C1QTNF9, C1R, C1RL, C1S, C1orf116, C1orf56, C2, C2CD2L, C2orf69, C3, C4BPB, C5, C6orf58, C7, C8B, C9, CA1, CA11, CA12, CA13, CA14, CA2, CA3, CA4, CA5A, CA6, CA9, CACNB3, CACYBP, CALB1, CALB2, CALCA, CALCB, CALCOCO1, CALCOCO2, CAMKK1, CANT1, CAPG, CAPN3, CAPS, CARHSP1, CASP1, CASP10, CASP3, CASP7, CASP8, CASP9, CAT, CBLIF, CBLN4, CBS, CC2D1A, CCDC134, CCDC50, CCDC80, CCER2, CCL11, CCL13, CCL14, CCL15, CCL16, CCL17, CCL18, CCL19, CCL2, CCL20, CCL21, CCL22, CCL23, CCL24, CCL25, CCL26, CCL27, CCL28, CCL3, CCL4, CCL5, CCL7, CCL8, CCN1, CCN2, CCN3, CCN4, CCN5, CCS, CD101, CD109, CD14, CD160, CD164, CD164L2, CD177, CD1C, CD200, CD200R1, CD207, CD209, CD22, CD226, CD244, CD248, CD27, CD274, CD276, CD28, CD2AP, CD300A, CD300C, CD300E, CD300LF, CD300LG, CD302, CD33, CD34, CD36, CD38, CD4, CD40, CD46, CD48, CD5, CD55, CD58, CD59, CD5L, CD6, CD63, CD7, CD70, CD72, CD74, CD79B, CD80, CD83, CD84, CD86, CD8A, CDA, CDC27, CDCP1, CDH1, CDH15, CDH17, CDH2, CDH23, CDH3, CDH5, CDH6, CDHR1, CDHR2, CDHR5, CDKN1A, CDNF, CDON, CDSN, CEACAM1, CEACAM16, CEACAM19, CEACAM20, CEACAM21, CEACAM5, CEACAM6, CEACAM8, CEBPB, CELA2A, CELA3A, CELSR2, CEMIP2, CENPF, CEP112, CEP152, CEP170, CEP20, CEP43, CEP85, CERT1, CES1, CES2, CES3, CETN3, CFB, CFD, CFH, CFHR2, CFHR4, CFHR5, CFI, CGA, CGB3, CGB5, CGB8, CGREF1, CHAC2, CHAD, CHCHD10, CHCHD6, CHGA, CHGB, CHI3L1, CHIT1, CHL1, CHLSN, CHMP1A, CHMP6, CHRDL2, CIAPIN1, CILP, CIT, CKAP4, CKMT1A, CKMT1B, CLC, CLEC10A, CLEC11A, CLEC12A, CLEC14A, CLEC1A, CLEC1B, CLEC3B, CLEC4G, CLEC4M, CLEC5A, CLEC7A, CLGN, CLIC5, CLIP2, CLMP, CLPS, CLSTN2, CLSTN3, CLU, CLUL1, CMC1, CNDP1, CNP, CNPY4, CNTN1, CNTN2, CNTN3, CNTN4, CNTN5, CNTNAP2, CNTNAP4, COCH, COL15A1, COL18A1, COL1A1, COL24A1, COL28A1, COL2A1, COL3A1, COL4A1, COL5A1, COL6A3, COL9A1, COLEC12, COMMD1, COMP, COMT, COQ7, CPA1, CPA2, CPA4, CPB1, CPB2, CPE, CPM, CPOX, CPPED1, CPQ, CPTP, CPVL, CPXM1, CPXM2, CR1, CR2, CRACR2A, CRADD, CREG1, CRELD1, CRELD2, CRH, CRHBP, CRIM1, CRIP2, CRIPTO, CRISP2, CRISP3, CRNN, CRTAC1, CRTAM, CRYBB1, CRYGD, CRYM, CRYZL1, CSF1, CSF1R, CSF2, CSF2RB, CSF3, CSF3R, CSPG4, CST1, CST3, CST5, CST6, CST7, CSTB, CTBS, CTF1, CTHRC1, CTRB1, CTRC, CTRL, CTSB, CTSC, CTSD, CTSE, CTSF, CTSH, CTSL, CTSO, CTSS, CTSV, CTSZ, CWC15, CX3CL1, CXADR, CXCL1, CXCL10, CXCL11, CXCL12, CXCL13, CXCL14, CXCL16, CXCL17, CXCL5, CXCL6, CXCL8, CXCL9, CYB5R2, CYTL1, DAG1, DAPK2, DAPP1, DARS1, DBH, DBI, DBN1, DBNL, DCBLD2, DCC, DCN, DCTD, DCTPP1, DCXR, DDAH1, DDC, DDHD2, DDI2, DDR1, DDT, DECR1, DEFA1, DEFA1B, DEFB104A, DEFB104B, DEFB4A, DEFB4B, DGCR6, DHRS4L2, DKK1, DKK3, DKK4, DKKL1, DLK1, DLL1, DMP1, DNAJA4, DNAJB1, DNAJB14, DNAJB6, DNAJC21, DNAJC6, DNER, DNM1, DNMBP, DNPEP, DNPH1, DOC2B, DOK2, DPEP1, DPEP2, DPP10, DPP4, DPP6, DPP7, DPT, DPY30, DRAXIN, DRC8, DSC2, DSCAM, DSG2, DSG3, DSG4, DTD1, DTNB, DTX3, DTYMK, DUSP29, DXO, DYNLT1, EBAG9, EBI3, ECE1, ECHDC3, ECHS1, ECI2, ECM1, EDAR, EDDM3B, EDF1, EDIL3, EDN1, EFCAB14, EFEMP1, EFHD1, EFNA1, EFNA4, EGF, EGFL7, EGFLAM, EGFR, EGLN1, EHBP1, EHD3, EIF2AK2, EIF2AK3, EIF4B, EIF4G3, EIF5, ELN, ELOA, ENAH, ENDOU, ENG, ENO1, ENO2, ENO3, ENPEP, ENPP2, ENPP5, ENPP6, ENPP7, ENSA, ENTPD2, ENTPD5, ENTPD6, ENTR1, EPGN, EPHA1, EPHA2, EPHA4, EPHB4, EPHB6, EPHX2, EPO, EPPK1, EPS8L2, ERBB2, ERBB3, ERBB4, ERC2, EREG, ERI1, ERMAP, ERN1, ERP44, ESAM, ESM1, ESYT2, EVI5, EXTL1, EZR, F10, F11, F11R, F12, F13B, F2, F2R, F3, F7, FABP1, FABP2, FABP3, FABP4, FABP5, FABP6, FABP9, FADD, FAM13A, FAM171B, FAM20A, FAM3B, FAM3C, FAM3D, FAP, FARSA, FAS, FASLG, FBLN2, FBN2, FBP1, FCAMR, FCAR, FCER1A, FCER2, FCGR2A, FCGR2B, FCGR3B, FCN1, FCN2, FCRL1, FCRL2, FCRL3, FCRL5, FCRL6, FCRLB, FDX1, FES, FETUB, FGA, FGF2, FGF21, FGF23, FGF5, FGFBP1, FGFBP2, FGFBP3, FGFR2, FGFR4, FGL1, FGR, FHIT, FIS1, FKBP1B, FKBP4, FKBP5, FKBP7, FKBPL, FLRT2, FLT3, FLT3LG, FLT4, FN1, FNDC1, FNTA, FOLH1, FOLR1, FOLR2, FOLR3, FOXJ3, FOXO1, FRZB, FSHB, FST, FSTL1, FSTL3, FTCD, FUCA1, FUOM, FURIN, FUT3, FUT5, FUT8, FXN, FXYD5, GAL, GALNT10, GALNT2, GALNT3, GALNT5, GALNT7, GART, GAS2, GAS6, GASK1A, GATD3, GBP1, GBP2, GBP4, GC, GCHFR, GCLM, GCNT1, GDF15, GDNF, GFAP, GFER, GFRA1, GFRA2, GFRA3, GFRAL, GGACT, GGCT, GGH, GGT1, GGT5, GHR, GHRL, GIMAP7, GIMAP8, GIP, GIPC2, GIPC3, GIT1, GLB1, GLO1, GLRX, GLRX5, GLT8D2, GM2A, GMFG, GMPR, GMPR2, GNAS, GNLY, GNPDA1, GNPDA2, GOLGA3, GOLM2, GORASP2, GOT1, GP1BA, GP1BB, GP2, GP5, GP6, GPA33, GPC1, GPC5, GPD1, GPHA2, GPIHBP1, GPNMB, GPR158, GPR15LG, GPR37, GPRC5C, GRAP2, GRHPR, GRIK2, GRK5, GRN, GRP, GRPEL1, GSN, GSR, GSTA1, GSTA3, GSTM4, GSTP1, GSTT2B, GUCA2A, GUSB, GZMA, GZMB, GZMH, HADH, HAGH, HAVCR1, HAVCR2, HBEGF, HBQ1, HBZ, HCLS1, HDDC2, HDGF, HDGFL2, HEBP1, HEG1, HEXIM1, HGF, HGFAC, HIP1, HIP1R, HJV, HLA-A, HLA-DRA, HLA-E, HMBS, HMCN2, HMOX1, HMOX2, HNMT, HPCAL1, HPGDS, HPSE, HRC, HRG, HS1BP3, HS3ST3B1, HS6ST1, HSBP1, HSD17B14, HSDL2, HSPA1A, HSPA2, HSPB1, HSPB6, HSPG2, HYAL1, HYOU1, ICAM1, ICAM2, ICAM3, ICAM4, ICAM5, ICOSLG, IDI2, IDO1, IDUA, IFI30, IFIT3, IFNAR1, IFNG, IFNGR1, IFNGR2, IFNL1, IFNLR1, IGDCC4, IGF1R, IGF2R, IGFBP1, IGFBP2, IGFBP3, IGFBP4, IGFBP6, IGFBP7, IGFBPL1, IGHMBP2, IGSF21, IGSF3, IGSF8, IGSF9, IL10, IL10RA, IL10RB, IL12B, IL12RB1, IL15RA, IL16, IL17C, IL17D, IL17F, IL17RA, IL17RB, IL18, IL18BP, IL18R1, IL19, IL1R1, IL1R2, IL1RAP, IL1RN, IL20RB, IL22, IL22RA1, IL27, IL2RA, IL31RA, IL32, IL33R, IL34, IL36A, IL36G, IL36R, IL4R, IL5RA, IL6R, IL6ST, IL7, IL7R, IMMT, IMPA1, ING1, INHBB, INHBC, INPP1, INPP5D, INSL4, INSL5, INSR, IPCEF1, IQGAP2, IRAK4, ISLR2, ISM1, IST1, ITGA11, ITGA2, ITGA5, ITGA6, ITGAL, ITGAM, ITGAV, ITGB2, ITGB5, ITGB6, ITGB7, ITGBL1, ITIH1, ITIH3, ITIH4, ITIH5, ITPA, ITPR1, JAM2, JAM3, JPT2, KAZALD1, KDR, KEL, KHK, KIAA0319, KIF1C, KIFBP, KIR2DL2, KIR2DL3, KIR2DS4, KIR3DL1, KIR3DL2, KIRREL2, KIT, KITLG, KLB, KLK1, KLK10, KLK11, KLK12, KLK13, KLK14, KLK15, KLK3, KLK4, KLK6, KLK7, KLK8, KLKB1, KLRB1, KLRD1, KLRF1, KLRK1, KRT18, KRT19, KRT5, KYAT1, KYNU, LACRT, LACTB2, LAG3, LAIR1, LAIR2, LAMA4, LAMB1, LAMP1, LAMP3, LAP3, LAT, LAT2, LATS1, LAYN, LBP, LCAT, LCN15, LCN2, LCP1, LDLR, LDLRAP1, LECT2, LEFTY2, LEPR, LGALS1, LGALS3, LGALS3BP, LGALS4, LGALS7, LGALS7B, LGALS8, LGALS9, LGMN, LHB, LHPP, LIF, LIFR, LILRA2, LILRA3, LILRA5, LILRA6, LILRB1, LILRB2, LILRB4, LILRB5, LIPF, LMNB1, LMNB2, LMOD1, LONP1, LPA, LPCAT2, LPL, LPO, LRCH4, LRG1, LRIG1, LRIG3, LRP11, LRPAP1, LRRC25, LRRC37A2, LRRC38, LRRFIP1, LRRN1, LRTM2, LSP1, LTA, LTA4H, LTB, LTBP2, LTBP3, LTBR, LUZP2, LXN, LY6D, LY75, LY9, LY96, LYAR, LYPD3, LYPD8, LYSMD3, LYVE1, LYZL2, LZTFL1, MAD1L1, MAMDC2, MAMDC4, MAN1A2, MAN2B2, MANF, MANSC4, MAP2, MAP2K1, MAP4K5, MAPK13, MAPK9, MAPKAPK2, MARCO, MASP1, MATN2, MATN3, MAVS, MAX, MB, MBL2, MCAM, MCEE, MCEMP1, MCFD2, MDGA1, MDH1, MDK, MECR, MEGF10, MEGF11, MEGF9, MELTF, MEP1A, MEP1B, MEPE, MERTK, MESD, MET, METAP1D, MFAP4, MFGE8, MGLL, MGMT, MIA, MICA, MICALL2, MICB, MIF, MILR1, MINDY1, MINK1, MITD1, MLN, MME, MMP1, MMP10, MMP12, MMP13, MMP3, MMP7, MMP8, MMP9, MMUT, MNDA, MOCS2, MOG, MPHOSPH8, MPI, MPO, MRC1, MRI1, MSLN, MSMB, MSR1, MSRA, MST1, MSTN, MTHFD2, MTHFSD, MTIF3, MTR, MTSS1, MTUS1, MUC13, MUC16, MUC2, MVK, MXRA8, MYBPC2, MYDGF, MYO9B, MYOC, MYOM2, MYOM3, MZB1, NAA80, NAAA, NADK, NAGA, NAGK, NAGPA, NAMPT, NAP1L4, NAPRT, NBL1, NCAM1, NCAM2, NCAN, NCF2, NCR1, NCR3LG1, NCS1, NECTIN1, NECTIN2, NECTIN4, NELL1, NELL2, NEO1, NEXN, NFASC, NFATC1, NFE2, NFKB1, NFKBIE, NFU1, NHERF1, NHERF2, NHLRC3, NID1, NID2, NINJ1, NIT1, NIT2, NME3, NMI, NMNAT1, NOMO1, NOS1, NOS2, NOS3, NOTCH1, NOTCH2, NOTCH3, NPC2, NPDC1, NPHS1, NPL, NPPB, NPPC, NPTX1, NPTX2, NPTXR, NPY, NRCAM, NRP1, NRP2, NRTN, NSFL1C, NT5C, NT5C3A, NT5E, NTF3, NTRK2, NTRK3, NUB1, NUCB2, NUDT16, NUDT2, NUDT5, NUMB, NXPH3, OBP2B, OCLN, ODAM, OGA, OGFR, OGN, OLFM4, OLR1, OMD, OMG, OMP, OPLAH, OPTC, ORM1, OSCAR, OSM, OSMR, OSTN, OTOA, OXCT1, OXT, P4HB, PACS2, PADI2, PADI4, PAEP, PAFAH2, PAG1, PALM, PALM2AKAP2, PAM, PAMR1, PAPPA, PARD3, PARK7, PARP1, PAXX, PBLD, PBXIP1, PCBD1, PCBP2, PCDH1, PCDH12, PCDH17, PCDH7, PCDH9, PCDHB15, PCOLCE, PCSK7, PCSK9, PDCD1, PDCD1LG2, PDCD5, PDCD6, PDE5A, PDGFA, PDGFC, PDGFRA, PDGFRB, PDIA3, PDIA4, PDIA5, PDLIM7, PDZD2, PDZK1, PEAR1, PEBP1, PECAM1, PECR, PENK, PEPD, PER3, PF4, PFKFB2, PGA4, PGD, PGF, PGLYRP1, PGLYRP2, PGLYRP4, PHACTR2, PHLDB1, PHYKPL, PI16, PI3, PIBF1, PIGR, PIK3AP1, PIK3IP1, PILRA, PILRB, PINLYP, PKD1, PKD2, PKLR, PKN3, PLA2G10, PLA2G15, PLA2G1B, PLA2G2A, PLA2G4A, PLA2G7, PLAT, PLAU, PLAUR, PLB1, PLCB2, PLEKHO1, PLG, PLIN3, PLPBP, PLSCR3, PLTP, PLXDC1, PLXDC2, PLXNA4, PLXNB2, PM20D1, PMM2, PMS1, PMVK, PNLIPRP1, PNLIPRP2, PNMA1, PODXL, PODXL2, POMC, PON1, PON2, PON3, POSTN, PPCDC, PPIE, PPL, PPM1F, PPME1, PPP1R14A, PPP1R14D, PPP2R5A, PRAP1, PRCP, PRDX1, PRDX2, PRDX3, PRDX5, PRDX6, PRELP, PRG2, PRG3, PRKAB1, PRKAR2A, PRKD2, PRKG1, PRND, PROC, PROCR, PROK1, PROS1, PRR4, PRRT3, PRSS2, PRSS22, PRSS27, PRSS53, PRSS8, PRTFDC1, PRTG, PRTN3, PSAP, PSAPL1, PSCA, PSG1, PSMD9, PSME1, PSME2, PSMG4, PSRC1, PSTPIP2, PTGDS, PTGES2, PTGR1, PTH1R, PTK7, PTN, PTPRB, PTPRC, PTPRF, PTPRH, PTPRK, PTPRM, PTPRN2, PTPRR, PTPRS, PTPRZ1, PTS, PTX3, PVALB, PVR, PXDNL, PXN, PYDC1, PYY, PZP, QDPR, QPCT, QSOX1, RAB11FIP3, RAB2B, RAB44, RAB6A, RABEP1, RABEPK, RABGAP1L, RAD23B, RALB, RALY, RANBP1, RAPGEF2, RARRES1, RARRES2, RASSF2, RBKS, RBM17, RBP1, RBP2, RBP5, RBP7, RBPMS2, RECK, REEP4, REG1A, REG1B, REG3A, REG3G, REG4, RELT, REN, RET, RETN, RGMA, RGMB, RHOC, RIDA, RIGI, RILP, RILPL2, RLN2, RNASE1, RNASE10, RNASE3, RNASE4, RNASE6, RNASEH2A, RNASET2, RNF149, RNF43, ROBO1, ROBO2, ROBO4, ROR1, RPA2, RPE, RPL14, RRM2, RRM2B, RSPO1, RSPO3, RTBDN, RTN4IP1, RTN4R, RWDD1, S100A11, S100A12, S100A13, S100A14, S100A16, S100A3, S100A4, S100P, SAA4, SAMD9L, SAT2, SAXO6, SBSN, SCAMP3, SCARA5, SCARB2, SCARF1, SCARF2, SCG2, SCG3, SCGB1A1, SCGB3A1, SCGB3A2, SCGN, SCLY, SCN4B, SCP2, SCPEP1, SCRG1, SCRN1, SCT, SDC1, SDC4, SDCCAG8, SDHB, SDK2, SEC31A, SEL1L, SELE, SELENOP, SELL, SELP, SELPLG, SEMA3F, SEMA4D, SEMA6C, SEMA7A, SEPTIN8, SEPTIN9, SERPINA1, SERPINA11, SERPINA12, SERPINA3, SERPINA4, SERPINA5, SERPINA6, SERPINA9, SERPINB1, SERPINB5, SERPINB6, SERPINB8, SERPINB9, SERPINC1, SERPIND1, SERPINE1, SERPINE2, SERPINF1, SERPINF2, SERPING1, SERPINH1, SERPINI1, SERPINI2, SESTD1, SETMAR, SEZ6, SEZ6L, SEZ6L2, SF3B4, SFRP1, SFRP4, SFTPA1, SFTPA2, SFTPD, SGSH, SH2B3, SH3BP1, SH3GLB2, SHBG, SHH, SHISA5, SHMT1, SHPK, SIAE, SIGLEC1, SIGLEC10, SIGLEC5, SIGLEC6, SIGLEC7, SIGLEC8, SIGLEC9, SIL1, SIRPA, SIRPB1, SIRT2, SKAP1, SLA2, SLAMF1, SLAMF6, SLAMF7, SLAMF8, SLC16A1, SLC27A4, SLC39A14, SLC39A5, SLC4A1, SLIT2, SLITRK1, SLITRK6, SLMAP, SLURP1, SMAD3, SMARCA2, SMOC1, SMOC2, SMPD1, SMPD3, SMPDL3A, SNAP25, SNAP29, SNCA, SNCG, SNED1, SNX15, SNX18, SNX2, SNX9, SOD1, SOD2, SOD3, SORBS1, SORCS2, SORD, SORT1, SOST, SPAG1, SPARC, SPARCL1, SPESP1, SPINK1, SPINK2, SPINK4, SPINK5, SPINK6, SPINK8, SPINT1, SPINT2, SPINT3, SPOCK1, SPON1, SPON2, SPP1, SPRED2, SPRR3, SPRY2, SPTLC1, SRP14, SRPK2, SSC4D, SSC5D, ST13, ST3GAL1, ST6GAL1, STAB2, STAMBP, STAT2, STC1, STC2, STK4, STX16, STX4, STX7, STX8, STXBP1, SUGP1, SULT1A1, SULT2A1, SUMF1, SUMF2, SUOX, SUSD1, SUSD2, SUSD4, SUSD5, SV2A, SWAP70, TAB2, TACC3, TACSTD2, TAFA5, TALDO1, TANK, TARBP2, TBC1D17, TBC1D23, TBCA, TBCB, TBCC, TCL1A, TCN1, TCN2, TCTN3, TDP1, TDRKH, TEF, TEK, TEX101, TF, TFF1, TFF2, TFF3, TFPI, TFPI2, TFRC, TG, TGFA, TGFB1, TGFB2, TGFBI, TGFBR1, TGFBR2, TGFBR3, TGM2, TGOLN2, THBD, THBS2, THBS4, THOP1, THPO, THSD1, THTPA, THY1, TIE1, TIGAR, TIGIT, TIMD4, TIMM10, TIMP2, TIMP3, TIMP4, TINAGL1, TIPE2, TJAP1, TK1, TLR1, TLR3, TLR4, TMED8, TMEM106A, TMEM132A, TMEM25, TMPRSS11D, TMPRSS15, TMPRSS5, TMSB10, TNC, TNF, TNFAIP2, TNFAIP8, TNFRSF10A, TNFRSF10B, TNFRSF10C, TNFRSF11A, TNFRSF11B, TNFRSF12A, TNFRSF13B, TNFRSF13C, TNFRSF14, TNFRSF17, TNFRSF19, TNFRSF1A, TNFRSF1B, TNFRSF21, TNFRSF4, TNFRSF6B, TNFRSF8, TNFRSF9, TNFSF10, TNFSF11, TNFSF12, TNFSF13, TNFSF13B, TNFSF14, TNFSF8, TNIP1, TNN, TNR, TNXB, TOP2B, TOR1AIP1, TP53, TP53I3, TPK1, TPMT, TPP1, TPPP3, TPR, TPSAB1, TPSD1, TRAF2, TRDMT1, TREH, TREM2, TREML2, TRIM21, TRIM25, TRIM40, TRIM5, TRIM58, TSC22D1, TSPAN1, TSPAN15, TSPAN8, TSPYL1, TST, TTF2, TTR, TWF2, TXN, TXNDC15, TXNDC5, TXNDC9, TXNRD1, TYMP, TYRO3, TYRP1, UBAC1, UBE2L6, ULBP2, UMOD, UNC5D, UNG, UPB1, UROD, UROS, USP28, USP8, UXS1, VAMP5, VAMP8, VASH1, VASN, VAT1, VAV3, VCAM1, VCAN, VCPKMT, VEGFA, VEGFB, VEGFC, VGF, VIT, VMO1, VNN1, VNN2, VPS4B, VSIG10, VSIG10L, VSIG2, VSIR, VSNL1, VSTM1, VSTM2L, VTCN1, VTI1A, VWA1, VWC2, VWC2L, VWF, WARS1, WASF1, WASF3, WASHC3, WFDC1, WFDC12, WFDC2, WFIKKN1, WFIKKN2, WIF1, WNT9A, WWP2, XCL1, XRCC4, YAP1, YES1, YJU2, YOD1, ZBP1, ZBTB16, ZBTB17, ZFYVE19, ZP3, ZPR1
